Source: Rummagene, which extracts columns of genes from supplementary tables. Genes are given as human symbols even where the study used another organism, and not in the table's order.

Genes (10): CXCL3, CCL2, GAPDH, IL6, NOX1, CXCL5, NOX4, CXCL1, CXCL2, CXCR2
Column: mmc1.docx-0-Gene
Caption: Multimedia component 1

Paper: PMC9418605
